Gene lists read by software from the paper's tables and supplementary files (Rummagene). Names were converted to human gene symbols, whatever the organism studied; row order is not kept.

Genes (49): APOL6, BST2, CCL8, CD38, CNP, EIF2AK2, EPSTI1, FANCA, FOXO6, HELZ2, HERC5, HERC6, HES4, IFI27, IFI35, IFI44, IFI44L, IFI6, IFIH1, IFIT3, IL1RN, IRF7, ISG15, KLHDC7B, LAMP3, LGALS3BP, LY6E, MT2A, MX1, MX2, NTNG2, OAS1, OAS2, OAS3, OASL, RSAD2, RTP4, SAMD4A, SAMD9L, SCO2, SERPING1, SHISA5, SIGLEC1, SOCS1, TREX1, USP18, XAF1, ZBP1, ZCCHC2
Column: v1.xml-Table_2-Gene_Symbol

Paper: PMC3159954
